Source: Rummagene, which extracts columns of genes from supplementary tables. Genes are given as human symbols even where the study used another organism, and not in the table's order.

Genes (7): BAG6, C6orf47, CLIC1, GPANK1, MSH5, PRB3, WHR1
Column: fgene-09-00492.nxml--Genotype
Caption: The total alignment length of ITS in all individuals was 69**3**  Variable nucleotide sites in nuclear ribosomal internal transcribed spacer (ITS) sequences in 13 genotypes identified in L. tibeticaG1G2G3G4G5G6G7G8G9G10G11G12G13

Paper: PMC6220444
